Paper: PMC8121256
Source: Rummagene, which extracts columns of genes from supplementary tables. Genes are given as human symbols even where the study used another organism, and not in the table's order.

Column: fmolb-08-646786.nxml--Target
Caption: and 39 eRNA gene expressions were associated with the prognosis of colon adenocarcinoma (Supplementary **Table 1**)  List of overall survival associated genes derived from enhancersPELI1PPP1R3BRBP1ALBCCNL1TM4SF1TM4SF18BAHCC1TNFRSF14UNC93AARHGEF6ANO1TRIM61COX5BMAFKTMEM184APSMG3TPST1SLC5A3MRPS6DUSP10HOXC4HOXC8HOXC6HOTAIRHOXC11HOXC13BCL2L11KLF7IL6MICALL2PRR15
Genes (31): ALB ANO1 ARHGEF6 BAHCC1 BCL2L11 CCNL1 COX5B DUSP10 HOXC11 HOXC13 HOXC4 HOXC6 HOXC8 IL6 KLF7 MAFK MICALL2 MRPS6 PELI1 PPP1R3B PRR15 PSMG3 RBP1 SLC5A3 TM4SF1 TM4SF18 TMEM184A TNFRSF14 TPST1 TRIM61 UNC93A
